Source: Rummagene, which extracts columns of genes from supplementary tables. Genes are given as human symbols even where the study used another organism, and not in the table's order.

Genes (9): INPP5A, RAPGEF2, PRDX1, STAC2, SPDEF, PIGA, LMO2, POU3F4, EPHA3
Column: bcr3464-S2.docx-0-Gene_Symbol
Caption: A PCR-based screen [**2**]  Additional file 2Table 1. Direct targets of miR-510 identified in PCR screen  Click here for file

Paper: PMC3978419
